Source: Rummagene, which extracts columns of genes from supplementary tables. Genes are given as human symbols even where the study used another organism, and not in the table's order.

Genes (7): BMP2 BPIFA1 CHI3L1 GNAS HDAC10 IDO1 LAMB2
Column: 12890_2017_Article_545.nxml--Gene_1
Caption: 3 groups of genes that were differentially co-expressed compared to asthmatics. These clusters (10, 3**5**)  Pairs of differentially co-expressed genesMMP9DDX58NFATC2GSDMBHDAC10THY1

Genes (6): GSDMB HDAC10 MMP9 NFATC2 RIGI THY1
Column: 12890_2017_Article_545.nxml--Gene_2
Caption: 3 groups of genes that were differentially co-expressed compared to asthmatics. These clusters (10, 3**5**)  Pairs of differentially co-expressed genesMMP9DDX58NFATC2GSDMBHDAC10THY1

Genes (51): ADAM33 AQP1 AQP4 ARHGEF11 BMP7 BPIFA1 CALM1 CALM2 CAV2 CD38 CDH1 COL1A1 COL3A1 COL7A1 DHX58 F11R FOS GNAQ HSPB1 IDO1 IFIH1 IL13RA1 IL18RAP ILK ITGA3 ITGAE ITGB6 LAMC2 LTB4R2 MAPK1 MMP7 MMP8 NFATC3 NLRP3 P3H2 PPP1CC PRKCE PRMT5 PTGFR RAC1 RGS2 RHOA SFTPD SMTN SUMF2 TGFB2 TGFBR2 TJP1 TLR7 TSLP WASL
Column: 12890_2017_545_MOESM1_ESM.docx-1-Gene_Symbol

Paper: PMC5725935
